Gene lists read by software from the paper's tables and supplementary files (Rummagene). Names were converted to human gene symbols, whatever the organism studied; row order is not kept.

Genes (16): B2M CLPS CPA1 EEF1A1 IGFBP7 MT-ATP6 MT-CO1 MT-CO2 MT-CO3 MT-CYB MT-ND1 MT-ND2 MT-ND4 MT-ND4L RPL41 TMSB4X
Column: mmc3.docx-0-LT
Caption: Supplementary Table S3List of the most highly expressed genes (Top10)

Genes (13): CHGB MT-ATP6 MT-CO1 MT-CO2 MT-CO3 MT-CYB MT-ND1 MT-ND2 MT-ND4 MT-ND4L MT-ND5 PPY TTR
Column: mmc3.docx-0-MT
Caption: Supplementary Table S3List of the most highly expressed genes (Top10)

Genes (12): ALB JCHAIN MT-ATP6 MT-CO1 MT-CO2 MT-CO3 MT-CYB MT-ND1 MT-ND2 MT-ND4 MT-ND4L MT-ND6
Column: mmc3.docx-0-NT
Caption: Supplementary Table S3List of the most highly expressed genes (Top10)

Genes (16): B2M EEF1A1 HSP90AA1 IGFBP7 JUN MT-ATP6 MT-CO1 MT-CO2 MT-CO3 MT-CYB MT-ND2 MT-ND3 MT-ND4 MT-ND4L PCSK1N RPL3
Column: mmc3.docx-0-PT
Caption: Supplementary Table S3List of the most highly expressed genes (Top10)

Genes (62): A2M ACTA2 ACTB ACTG1 ATP5F1B B2M CALD1 CALM1 CALM2 CD36 CD63 CHCHD2 COL4A1 CPA1 EEF1A1 EGR1 FN1 FOS FTL GAPDH H3-3B HLA-A HLA-B HLA-C HNRNPA1 HSP90AA1 HSP90AB1 HSP90B1 IFITM3 IGFBP7 ITGB1 JUN LTA MT-ATP6 MT-CO1 MT-CO2 MT-CO3 MT-CYB MT-ND1 MT-ND2 MT-ND3 MT-ND4 MT-ND4L MT-ND5 MT-ND6 MYL12A MYL6 PPIA RGS5 RPL10 RPL13A RPLP0 RPS3 RPS6 SEPTIN7 SPARC THY1 TMSB4X TPM4 TSC22D1 YWHAQ ZFP36
Column: mmc8.xlsx-Sheet1-Table_S8_List_of_genes_with_zero_dropout_ratio_in_a_sample
Caption: Supplementary Table S8List of genes with zero dropout ratio in a sample

Genes (25): ACTB B2M CALM1 CHGB DDX5 EEF1A1 EIF1 FOS H3-3B MCAT MT-ATP6 MT-CO1 MT-CO2 MT-CO3 MT-CYB MT-ND1 MT-ND2 MT-ND4 MT-ND4L MT-ND5 PCSK1N RPL3 RPL41 RPS3A TTR
Column: mmc8.xlsx-Sheet1-Unnamed_1
Caption: Supplementary Table S8List of genes with zero dropout ratio in a sample

Genes (29): ACTB B2M CALM1 CD74 EEF1A1 EIF1 FOS FTL HLA-A HLA-B IFITM3 MT-ATP6 MT-ATP8 MT-CO1 MT-CO2 MT-CO3 MT-CYB MT-ND1 MT-ND2 MT-ND3 MT-ND4 MT-ND4L MT-ND5 MT-ND6 RPL10 RPL15 TMSB4X TPT1 ZFP36
Column: mmc8.xlsx-Sheet1-Unnamed_2
Caption: Supplementary Table S8List of genes with zero dropout ratio in a sample

Genes (26): ACTB B2M DDX5 DUSP1 EEF1A1 F2 FOS HLA-C HSP90AA1 ITM2B MT-ATP6 MT-ATP8 MT-CO1 MT-CO2 MT-CO3 MT-CYB MT-ND1 MT-ND2 MT-ND4 MT-ND4L MT-ND5 RPL3 RPS3 SPARC TSC22D1 UBC
Column: mmc8.xlsx-Sheet1-Unnamed_3
Caption: Supplementary Table S8List of genes with zero dropout ratio in a sample

Genes (5): MCAT MT-CO1 MT-CO2 MT-CO3 MT-ND4
Column: mmc8.xlsx-Sheet1-Unnamed_5
Caption: Supplementary Table S8List of genes with zero dropout ratio in a sample

Genes (7): B2M EIF1 MT-CO1 RPL27A RPL41 RPLP1 RPS27A
Column: mmc8.xlsx-Sheet1-Unnamed_6
Caption: Supplementary Table S8List of genes with zero dropout ratio in a sample

Paper: PMC8602399
